Paper: PMC9240391
Gene lists read by software from the paper's tables and supplementary files (Rummagene). Names were converted to human gene symbols, whatever the organism studied; row order is not kept.

Column: Table4.XLSX-Gene-signature-SignatureGenes
Caption: Click here for additional data file
Genes (48): RANBP17, CLEC18A, AOX1, MORN4, GALM, UBAP1, PCBP3, CAPNS1, PRLHR, MMS19, EMILIN3, SPHKAP, ZMYND11, SHD, DUSP10, RPL15, GLRA3, WDR86, MN1, ZRANB1, GALNT13, BMP2, FES, SLITRK5, B3GNT7, NSUN7, RAD54B, RAB18, EAPP, STEAP3, IGFBP2, COX15, SHISA7, SEMA4G, RPL36AL, NTNG2, CASP6, NUDT2, PLAT, EMILIN1, CD101, TMEM109, TXLNB, WAC, IGF2BP2, DLL3, GALNT3, SMAD7

Column: Table5.XLSX-6_mut_diff_sum-Table_S5_Difference_in_mutation_patterns
Caption: Click here for additional data file
Genes (12): PIK3CA, NOTCH1, FUBP1, MUC16, EGFR, TTN, ATRX, CIC, NF1, TP53, PTEN, IDH1
